Source: Rummagene, which extracts columns of genes from supplementary tables. Genes are given as human symbols even where the study used another organism, and not in the table's order.

Genes (137): SLPI WASHC5 IL17RA SERINC3 ZFYVE21 ATP6V1E1 SETD1B PPP4R4 BICDL1 SLC25A18 KDM2B TECPR2 RAB35 USP18 TDRD9 TATDN1 CFAP251 XRCC3 CABP1 PEX26 FITM2 RCOR1 CAMKK2 PPP1R13B GATC TRIB1 RPLP0 UNC79 TOX2 SNX20 DICER1 RORA ZNF839 STK4 TRMT61A OSER1 KCNS1 ASB2 IFI27 OTUB2 MARK3 TTPAL PXN HNF1A CINP ESS2 ANAPC5 KLC1 CLTCL1 HIRA DGCR6 SRSF6 GSC MORN3 TMEM121B IFI27L2 TRAF3 WDR20 SLC25A1 PABPC1L ADA2 UNC119B BNIP2 ZNF572 BCL2L13 CYLD P2RX7 TNFAIP2 BID COX6A1 CECR2 CDC42BPB HNRNPA1L3 ANXA2 TMEM120B CLMN NDUFB9 SRSF9 HSP90AA1 CKB GTF2A2 HDHD5 DBNDD2 MTSS1 BAG5 TP53TG5 SERPINA1 ATP5MJ OASL ADA NSMCE2 L3MBTL1 NOD2 SYS1 SGK2 GAB4 GTSF1L SDC4 DDX24 MICAL3 SQLE HPD GCN1 SEMG1 PKIG AMN POP5 C12orf43 MRPL40 C22orf39 TUBA8 TRIAP1 YWHAB RNF34 MOK MLEC ANKRD9 NKD1 P2RX4 MYBL2 SIRT4 IFT52 ACADS PSMD9 RHOF EIF5 DGCR2 COQ5 PI3 SPPL3 RNF139 RNF10 IFI27L1 DYNLL1 TOMM34 COA8 ICE2
Column: cir-145-1398-s002.xlsx-Table_S5-Unnamed_6

Genes (137): RHOF HDHD5 PEX26 MICAL3 NOD2 RAB35 GTF2A2 CAMKK2 CECR2 NDUFB9 TUBA8 UNC119B CYLD BID SLPI MORN3 IFT52 SLC25A18 BICDL1 MOK NKD1 P2RX7 ASB2 MYBL2 SNX20 GSC CLTCL1 PI3 PABPC1L ANKRD9 SDC4 IFI27 SQLE EIF5 SIRT4 DICER1 SYS1 SERPINA1 ATP6V1E1 PPP1R13B CDC42BPB OTUB2 UNC79 KCNS1 DGCR2 ACADS TRIB1 KLC1 SEMG1 IFI27L2 DDX24 ATP5MJ BCL2L13 MLEC YWHAB TDRD9 C22orf39 CFAP251 ZNF839 TNFAIP2 SERINC3 COQ5 HNF1A ESS2 MRPL40 POP5 HSP90AA1 SGK2 COA8 ICE2 MTSS1 ADA XRCC3 PSMD9 CINP RCOR1 IL17RA TATDN1 SRSF9 TOMM34 STK4 CABP1 USP18 ANXA2 PXN HPD ADA2 PPP4R4 SLC25A1 TRIAP1 MARK3 OSER1 TP53TG5 P2RX4 IFI27L1 TMEM120B CKB RNF139 TTPAL KDM2B GATC TRAF3 RORA PKIG BNIP2 TOX2 L3MBTL1 SPPL3 SETD1B DYNLL1 DGCR6 FITM2 TMEM121B GCN1 HIRA OASL TRMT61A WDR20 TECPR2 WASHC5 GAB4 CLMN RNF34 COX6A1 SRSF6 ZFYVE21 BAG5 ZNF572 RNF10 ORAI1 NSMCE2 DBNDD2 GTSF1L ANAPC5 AMN C12orf43 RPLP0
Column: cir-145-1398-s002.xlsx-Table_S5-Unnamed_7

Genes (134): XRCC3 DDX24 ANKRD9 ANAPC5 GAB4 BNIP2 GTF2A2 IFI27 P2RX7 COX6A1 DGCR2 UNC119B KDM2B SYS1 CDC42BPB RNF34 TP53TG5 TECPR2 GCN1 PXN PABPC1L MLEC SRSF6 ATP5MJ DICER1 HPD BAG5 CINP USP18 SLC25A18 TTPAL SETD1B TUBA8 IFI27L1 PKIG TMEM120B NOD2 CFAP251 AMN MRPL40 SIRT4 BID YWHAB WDR20 CAMKK2 CLMN COQ5 MICAL3 EIF5 DGCR6 TATDN1 COA8 MARK3 L3MBTL1 NKD1 CLTCL1 HNF1A IFI27L2 ESS2 CABP1 PSMD9 SRSF9 KCNS1 HIRA CKB TOX2 PPP4R4 P2RX4 ADA RAB35 NDUFB9 BCL2L13 OASL SQLE DBNDD2 SDC4 GTSF1L ATP6V1E1 SNX20 FITM2 RCOR1 TMEM121B IFT52 KLC1 PI3 OTUB2 NSMCE2 PEX26 TDRD9 STK4 ASB2 POP5 TRAF3 MYBL2 PPP1R13B IL17RA ZNF839 TRMT61A ACADS ADA2 ZNF572 SERPINA1 MTSS1 SGK2 TRIAP1 SLPI HSP90AA1 RPLP0 RORA TNFAIP2 RNF10 ANXA2 MORN3 SPPL3 SLC25A1 ZFYVE21 GSC DYNLL1 CECR2 RHOF TRIB1 C12orf43 TOMM34 SEMG1 HDHD5 GATC RNF139 ORAI1 CYLD ICE2 BICDL1 WASHC5 MOK SERINC3
Column: cir-145-1398-s002.xlsx-Table_S6-Table_S6_Cis-eQTL_association_signals_of_trans-pQTLs_from_GTEx_consortium

Genes (133): PXN SGK2 TTPAL PPP1R13B SYS1 STK4 SLC25A18 TRMT61A C12orf43 MORN3 GATC DYNLL1 KDM2B ADA SETD1B NKD1 P2RX7 MOK RCOR1 CFAP251 EIF5 PABPC1L ANXA2 CLMN TMEM120B BAG5 TDRD9 TRIAP1 SNX20 TUBA8 CABP1 TECPR2 KCNS1 MARK3 RHOF OASL DGCR2 CINP SERPINA1 SEMG1 SRSF6 ATP6V1E1 ANAPC5 ZNF572 UNC119B RNF139 GTSF1L CECR2 NDUFB9 P2RX4 COQ5 ASB2 IFI27 ADA2 TRIB1 TOX2 RNF10 SPPL3 ICE2 MYBL2 HSP90AA1 TATDN1 SRSF9 TP53TG5 FITM2 USP18 XRCC3 MICAL3 KLC1 IFI27L1 GTF2A2 PEX26 AMN RAB35 YWHAB SLC25A1 CYLD PI3 TNFAIP2 BICDL1 IFI27L2 DICER1 CDC42BPB PSMD9 ZNF839 BCL2L13 HNF1A POP5 CAMKK2 MLEC BID COX6A1 GAB4 GSC IFT52 ATP5MJ ESS2 GCN1 L3MBTL1 SIRT4 CKB BNIP2 ZFYVE21 SLPI MTSS1 WASHC5 COA8 DGCR6 TMEM121B RNF34 RPLP0 CLTCL1 HPD DDX24 WDR20 NSMCE2 HIRA ANKRD9 NOD2 ACADS SQLE RORA PPP4R4 MRPL40 SDC4 IL17RA DBNDD2 TRAF3 SERINC3 PKIG OTUB2 HDHD5 TOMM34
Column: cir-145-1398-s002.xlsx-Table_S6-Unnamed_8

Genes (92): BTN3A2 CCL13 ARTN CD28 F3 IL17F CCL4 CEACAM1 KLK6 CXCL8 CRIPTO CXCL6 ISLR2 CCL11 IL4 ANXA4 IL7 FLT3 ERBB4 CD300C MMP12 BMP6 CALCA MSLN CXCL1 CXCL12 PDCD1LG2 TGFA KDR BGN BCAN IL20 CD27 LAG3 IL1A GDNF IGF1R ERBB2 LHB JAM2 NGF IGFBPL1 ANGPT2 IL13 PDCD1 CCL8 FGF21 KLK14 RGMA EPHA2 CCL7 DKK1 DRAXIN TNF IRAK1 CXCL5 MMP7 S100P IL33 NTRK2 NCAN FOLR2 IL17A ANXA11 KLK13 TGFBR2 EGF EREG SIGLEC6 KLK11 CEACAM8 LTA MMP1 HAO1 IL6 DSG3 ENO2 FABP9 CEACAM3 CCL3 THPO IL24 ACE2 CXCL10 CCN1 KITLG CDH3 EFNA4 NRTN IL32 MMP10 SIGLEC7
Column: cir-145-1398-s002.xlsx-Table_S14-Unnamed_1

Paper: PMC9047645
